Paper: PMC7929607
Source: Rummagene, which extracts columns of genes from supplementary tables. Genes are given as human symbols even where the study used another organism, and not in the table's order.

Column: Table_6.XLSX-Supplemental_Table_1-Supplemental_Table_6_Results_of_qPCR_of_selected_genes_in_young_mice
Caption: Click here for additional data file
Genes (6): PSMA7, PSMA2, PSMB9, S100A8, PSMB8, PFN1
